Paper: PMC10609462
Gene lists read by software from the paper's tables and supplementary files (Rummagene). Names were converted to human gene symbols, whatever the organism studied; row order is not kept.

Column: Supplementary_Data3.xlsx-P_min_0_0001-Unnamed_1
Caption: (TUNEL) and CD3 immunohistochemical analysis, tissue pieces (thymus and bone marrow) from each mouse (**Table SI**)
Genes (662): SASH3 PLRG1 CCDC186 GPANK1 ALKBH3 PGM2L1 CLDN19 SCARB2 ZNHIT3 RECQL RICTOR SYVN1 FGFR2 PAIP2 MCRIP2 LSM6 SIPA1L2 ACVR1 NKRF SERINC1 TRIM38 METTL4 ROCK1 ZNF106 SNAPC3 LPIN1 CFDP1 UBE2B STX12 PILRB PMM1 RNF144B DSE ABRAXAS1 SERBP1 BOP1 SUPT7L APLF TDRD9 CERT1 PRKACB SRSF3 SRSF11 UBE2NL ALAD ASB8 CNIH4 ZBED3 CHM ZNF518B KBTBD2 USP31 ACP6 COLGALT1 IRX3 SEPSECS MIA2 HNRNPLL SLC5A6 HEMGN IRF9 KDM4C ZNF248 KLHL24 AP3M2 TNFSF10 CHAF1A HMOX2 HYAL2 ODAD4 HLA-A SPIN1 C1orf35 MYO1B KIZ ABHD16A AMPD3 GEMIN5 ZNF260 SETX RBCK1 SHMT2 RRP1B CSE1L RITA1 TAOK3 UBALD2 PMM2 ELAC2 CHD2 TAF8 ARFGEF2 POLR1G INSR PPM1K ST7L MCM7 IFT20 WDR19 KDM4A SLC1A4 TMEM59 SLC7A11 TMEM263 ZNF575 EIF4ENIF1 APOL6 PRMT2IP PPAN SRA1 MANEAL NTRK3 RHOU TNFAIP8 POLDIP2 TBL1X RAB39B KNOP1 PLD6 CLK4 S1PR3 SIX5 RRP15 BEX2 STAT2 SLC18B1 STX4 THAP12 ANKRD11 HMGN5 MRM3 CDC6 ZMYND19 SLC38A2 AGA IPCEF1 PLPP5 KHNYN SLC7A1 CLCN3 NSUN4 RHEBL1 RNF146 DOCK10 ZNF208 DHX37 NCOA3 ITK KDM5B OR1J4 SLC19A1 LRCH3 MAGEF1 LUC7L CHURC1 DNAJC16 LMLN TRMT1L PLEKHA8 DTL TIPE1 IGF2R GPT2 ALDH18A1 MED8 TEDC2 STRIP1 C5orf15 OGFR CEACAM1 CDC42SE1 URB2 SLC4A5 BCL6 FBXO8 NOTCH1 FUS SUSD4 MFSD8 GK5 GPM6B ANTXR2 MTHFD2 ZFYVE26 GRPEL1 EXOSC6 KLHDC1 SEC24A ARHGEF10 GABARAPL1 MED13L TAF3 PIGC HBP1 FERMT2 MAGEB1 IRF2BP2 GTF3C3 CAMSAP1 BTN2A2 TMX4 GLB1L2 ZFP36L1 CEP19 CEP350 MFSD11 CREBL2 PRKAB2 PPAT TMEM201 MAT2A RFC3 CYLD IMP3 ATAD3A DTX1 TBC1D8 YPEL5 RSL24D1 DHODH WDR4 RNF126 XAF1 HECA MAP3K1 ARVCF NRDC HMMR ASCC1 ING4 COL6A1 SPSB3 ZBED5 CALCOCO2 YTHDF1 SIGMAR1 RUNX2 ITM2B KLF3 MBNL2 RAN ZNF182 UPF3A ITGA6 MFAP3 MTFP1 PWP1 EIF3F FASTKD4 TNFRSF1A EIF3B NABP1 PMAIP1 MIA3 GINS3 DNASE2 MRPS2 GLT8D1 TRIP13 BCHE SMARCA2 COPS2 ELMOD2 PJA1 AP5M1 PLEKHA5 PRR5 DDIAS SNRNP70 IP6K2 UHRF1 WASHC5 CAPRIN1 NEDD9 RRP1 TSEN34 RALA DCBLD1 FYN S100P IKBKB LRP10 CMTM6 BMF DKC1 BUD31 MGAT2 RAPGEF2 CLIC4 MARF1 SESN1 NR2C2AP NOP56 VEGFA EIF1 PIK3C3 PDCD4 NUP153 BCAT1 PBXIP1 TELO2 KIF21B KRABD5 TSR1 TMEM39A DNAJB9 RALBP1 DUSP16 ARID5B RFC1 CTH EVI2B DBF4B NARS1 CDC25A CCDC86 PHGDH POLR3G IGL DNAJC10 IRF1 TMEM229B TARS1 PCF11 RASA1 CCNG2 WDR89 SFXN1 ZBTB24 PSEN1 SHQ1 SMIM3 EXOSC8 TIFA CBS ATF4 MCM10 SLC26A2 RHBDD2 MXD1 PES1 PRMT7 PRKCQ RAB3GAP1 LAIR2 IL23A RUNX1 AZI2 BBC3 ZNF337 ZDHHC2 LY9 KLHL6 ARG2 DMXL1 VIPAS39 PPP2R5C RPL10 LRIG1 PIF1 SYNPO2 GUCA1B MAT2B RUNX3 KLHL7 EXOC1 FGFR1OP2 HERPUD1 CTPS1 CNOT1 MRPS34 NXT1 ARHGAP19 CSNK1A1 ADCY3 BTN2A1 CAMK2D CREBRF PNPLA8 GINS1 CARD8 RALGAPB IFRD1 TP53INP1 PRKCI FJX1 TMF1 EIF2S1 TERT SOS1 RARS1 PTPRC ITPR1 CSK SPNS3 HSPA13 PIK3C2A POLD1 GRSF1 HES4 TPD52 TFRC STX3 ST8SIA4 TSC22D1 WDR26 ALKBH2 ZNF708 TMEM267 TMEM97 JMJD4 ZNF513 LRP12 ARPP21 HACE1 TMEM156 SFXN3 TAX1BP1 PSAT1 NCOA7 SLC25A19 EXOSC4 NLRP1 CTDSP2 MICU3 STK38L CSRNP2 DOCK7 SYNCRIP ZKSCAN1 CLIC5 CHAF1B DPH2 SERINC3 MSH6 WDR45 MCAT POLE3 TMEM154 TNKS RGS18 FRAT1 FRMD6 RPL13A MGAT4A BNIP2 SAT2 CILK1 MCM4 FRMD4A SEL1L KDM7A TWF1 BRPF3 YIPF5 GK ZNF521 PNRC1 CD244 NIP7 FRAT2 SURF6 UBE2H RAB24 MRPL4 RETREG3 FREM3 GIMAP5 ANKS6 ETS2 TLCD5 SLC7A5 TATDN3 KIAA0825 LGALS8 RNASE4 DOCK11 XBP1 RAB3IP TRIM47 SCN3A RAP2A MYO5A EIF5B MAP1LC3B CREG1 CHFR C15orf40 SLC49A4 TMEM79 EFHC1 NUB1 LRR1 YARS1 IER2 CLEC11A ASS1 MOSPD2 TMEM41B DSTYK GPATCH4 VAMP4 ANXA3 SLC17A5 FBXO3 AP1AR DONSON LRRC41 ZNF419 ERO1B RHOT1 KPNA3 ZNF570 LRRFIP2 CCDC137 SARAF CYP2R1 SEH1L GOLGB1 CCSER2 SLC17A9 FHOD1 KLHL42 FAM107B TSEN15 YBEY SCYL2 OXR1 CARS1 RGMB DCP2 NANP EDEM1 EPG5 RNASEL SLC39A10 ENTPD4 ZNF367 USP48 SETD7 SYTL1 PXK MED14 KIF3C TM6SF1 ZNF593 FHIP2A ITPRIP PIK3CA ERLEC1 IGBP1 EEF1G CREB3L4 IRAG2 SLC10A7 MMP14 PRMT2 LYAR ZNF512B RPL13 FAAP20 GHITM EIF3H MRPS15 DXO CNOT8 PHYKPL FAM241A POLR3H EPRS1 SLC25A22 FXR1 SMIM14 SLAMF6 POLR1B INO80E PSMD4 PTCH1 ATP9B SURF2 C1QBP LAMA3 MRPS28 GPR18 ATG2B C22orf39 TRMT61A EIF4EBP1 PAG1 GCC1 SIPA1 STC2 NOP16 ZNF8 ADCK1 MORC3 MACIR PROSER1 TET2 SLC33A1 STK10 CFAP36 KCTD12 ADPRM ABHD13 NTMT1 ZNF830 TBC1D4 ITGA2 PSPH ARL8B ASNS DUSP10 HAUS4 FKBP5 MIMS1 HES1 FBXO22 C4orf33 CCDC28A ETFDH NCOR1 FLT3LG SLC38A1 NAXD FBXL2 SLBP PHF20L1 VLDLR CCNB2 IKZF2 TRO BEX4 POLR1C RMND5A BID DERL1 ID1 CTSG UBE2J1 CDC25C SLC25A42 OGT JDP2 SAMSN1 PTP4A1 MYCN AKAP9 GPR65 KLHL12 KDM5D PTK2 DNM1L FCHO2 PAQR4 ZNF672 SESN2 OSBP BRIX1 YLPM1 CHAC1 SERAC1

Column: Supplementary_Data3.xlsx-P_min_0_0001_top50FC-Unnamed_1
Caption: (TUNEL) and CD3 immunohistochemical analysis, tissue pieces (thymus and bone marrow) from each mouse (**Table SI**)
Genes (35): TM6SF1 PSPH ASNS NCOA7 PDCD4 KIF21B PIGC SLC39A10 IRAG2 ITGA6 LY9 RAB39B CLIC4 VEGFA HES4 JDP2 CBS HERPUD1 HES1 GPT2 SESN2 PSAT1 GPR18 STC2 VLDLR CHAC1 RUNX2 CARS1 MBNL2 BCL6 DTX1 FAM107B SLC7A11 ASS1 CCNG2
